Gene lists read by software from the paper's tables and supplementary files (Rummagene). Names were converted to human gene symbols, whatever the organism studied; row order is not kept.

Genes (50): IL22 CCL20 CCL7 IL20 MMP2 CCL3 CCL25 CXCL13 TNFSF14 IL27 CXCL9 TNFSF12 CCL26 CCL23 IL19 MIF CCL24 CXCL8 CXCL5 CX3CL1 TNF TNFSF13B IL10 IL16 CXCL12 CCL1 MMP1 CCL11 CXCL2 CSF2 IL26 IFNL1 CCL8 CXCL16 IL1B CCL19 IL11 CXCL11 IL34 IL4 TSLP CCL21 CCL15 CCL22 CXCL1 CCL13 CXCL10 CCL2 IL32 IL6
Column: NXI-2024-100902.nxml-Table_2-Unnamed_0

Paper: PMC12056761
